Gene lists read by software from the paper's tables and supplementary files (Rummagene). Names were converted to human gene symbols, whatever the organism studied; row order is not kept.

Genes (9): TOR1A, VPS16, GNAL, AOPEP, PANK2, THAP1, PLA2G6, SGCE, KMT2B
Column: ANA-97-826.nxml-Table_1-Gene; ANA-97-826.nxml-Table_2-Gene; ANA-97-826-s001.docx-0-Dystonia_Gene; ANA-97-826-s001.docx-1-Gene; ANA-97-826-s001.docx-2-Dystonia_Gene

Genes (8): THAP1, SGCE, GNAL, TOR1A, KMT2B, PLA2G6, AOPEP, PANK2
Column: ANA-97-826-s001.docx-7-Gene_Pair

Genes (8): SGCE, VPS16, PLA2G6, KMT2B, TOR1A, PANK2, GNAL, THAP1
Column: ANA-97-826-s001.docx-7-Gene_Pair_1

Paper: PMC12010065
